Paper: PMC3578823
Gene lists read by software from the paper's tables and supplementary files (Rummagene). Names were converted to human gene symbols, whatever the organism studied; row order is not kept.

Column: ppat.1003187.s009.xlsx-Sheet1-Unnamed_1
Caption: which 252 have a fold change >1.4, and 82 have changed more than two-fold (**Table S1**)  Genes regulated by the inactivation of EBNA3C. (XLSX)  Click here for additional data file
Genes (366): AARD, ABCA12, ABCG1, ACACB, ACO1, ACSS1, ADAM23, ADAM28, ADAMDEC1, ADSL, AFF3, AGFG2, AHNAK, AICDA, ALCAM, ALOX5AP, ALPK2, AMOT, AMPD1, ANGEL1, ANKEF1, ANKMY2, ANO3, AP2B1, APBB1, APOL6, ARHGEF5, ASAH1, ASAP1, ASCL1, ATP10D, ATP5IF1, B4GALT5, BAG2, BATF3, BCAS1, BCL2L11, BCOR, BMPR1A, BTNL9, BZW2, C5AR1, CABLES1, CARD11, CASP1, CBS, CCDC50, CCDC6, CCL3, CCL3L3, CCND2, CCR8, CD180, CD1C, CD86, CD99, CDH1, CDYL2, CHST10, CLDN16, CLEC4A, CLINT1, CLMN, CNOT6L, CNR1, COBLL1, CPD, CR2, CRPPA, CSF2RB, CSNK2A2, CST3, CTNS, CTR9, CTTN, CUEDC1, CXCR3, CXCR5, CXXC1, CYB561A3, DAAM1, DDB2, DDX6, DENND1B, DENND5B, DESI2, DNMBP, DSC1, DSE, DSG1, DUSP16, EBF1, EEPD1, EFHD2, EFNA1, EFNB1, EFR3B, EGR2, EIF4ENIF1, EIF5A2, ELF4, EMB, EML5, ENDOD1, ENTPD6, EPAS1, ESR2, ESYT1, ETS2, ETV6, EYA3, FABP6, FAM174B, FAM219A, FAM234B, FAM43A, FAM81A, FASTKD5, FBN1, FCGR2C, FCHO1, FCRLA, FGD4, FGFR1, FILIP1L, FN1, FOXO3, GAB1, GAB2, GADD45A, GATA3, GCNT1, GDPD5, GLDC, GLG1, GLYATL2, GMPR, GPD2, GPR155, GPR82, GRAMD1B, GRPEL2, HASPIN, HBP1, HIVEP1, HIVEP3, HMGXB4, HMOX1, HNRNPLL, HSPA1A, HSPA2, IGF2R, IL1R2, IL2RB, IL3RA, IL6R, IL7R, ILDR1, INPP5F, ITCH, ITGA3, ITGAL, ITGAX, JAK1, KCNA3, KCNN4, KCNQ5, KIF13A, KIF2B, KIF3B, KLF10, KLHL24, KLHL29, LBH, LGALS12, LILRA2, LMO4, LPIN1, LRRC59, LY75, LYSMD2, MAL, MAML2, MAN2A1, MAPK8, MBD1, MEAK7, MED13L, MEGF9, MIEF1, MOXD1, MPC1, MPHOSPH6, MRC2, MRM1, MSC, MTPN, MUC15, MYBL1, MYBL2, MYO1E, NCAPD2, NCR3, NCS1, NFATC3, NFIX, NIBAN3, NID1, NIPA1, NIPAL1, NMB, NOTCH1, NR2C2AP, NR3C1, NRARP, NT5C1A, NUCB2, NUP160, NUP37, OR2V1, OSBPL10, PAPSS1, PARM1, PCED1B, PDCD1LG2, PDE4A, PDE7B, PDLIM3, PEA15, PEG10, PHACTR1, PIK3CG, PLAGL1, PLEK, PLK1, PLPP3, PMEPA1, PPM1L, PPM1M, PPP3CA, PRDM2, PRKCB, PSTPIP1, PTAFR, PTPRF, PTPRJ, RAB27A, RAB29, RAB8A, RAD51, RANGRF, RARG, RASGRF1, RASGRP1, RCOR1, REXO2, RFLNB, RGCC, RGS16, RGS2, RHOQ, RIMKLB, RIN3, RIPOR2, RNF122, RNF157, RPA1, RPP25L, RRP1B, RUBCN, RUFY3, RUNX1, RYK, SAMSN1, SATB1, SCARB2, SEC14L1, SESN1, SETBP1, SETD7, SGMS1, SGPP2, SH2D2A, SKP2, SLC12A6, SLC15A3, SLC16A13, SLC16A6, SLC18B1, SLC1A1, SLC37A1, SLC41A1, SLC41A2, SLC44A2, SLC4A11, SLC7A11, SLC8A3, SLCO4C1, SMAGP, SMIM24, SMYD5, SNX10, SNX30, SPRED2, SPTBN1, ST8SIA6, STAP1, STAT4, STK17B, STK32C, STK39, SYK, TBC1D1, TBC1D14, TBC1D4, TBL1X, TCL1A, TEAD1, TFDP2, TGFBR3, THY1, TMEM109, TMEM14A, TMEM243, TNC, TNF, TNFRSF10B, TNFRSF11A, TNFRSF17, TNFSF11, TNFSF14, TOX, TOX2, TP53INP1, TP73, TREM1, TRIM55, TSPAN13, TSPAN33, TUBB2A, TUBG2, TXLNB, UBAC2, UBE2G1, UBL3, USP18, USP6NL, VASH2, VCL, VDR, VEZF1, WARS1, WASF1, WDFY1, WDR73, WHRN, WNT2, XPO6, XYLT1, ZDHHC14, ZEB2, ZFYVE9, ZMYM1, ZNF217, ZSCAN18, ZSCAN2
